Source: Rummagene, which extracts columns of genes from supplementary tables. Genes are given as human symbols even where the study used another organism, and not in the table's order.

Genes (25): CCL2, CCL27, CCL5, CCL7, CSF1, CSF3, CXCL1, CXCL9, HGF, IL10, IL13, IL17A, IL18, IL1B, IL1RN, IL2, IL4, IL5, IL6, IL7, IL9, KITLG, MIF, TNFSF10, VEGFA
Column: BRB3-14-e70181-s001.xlsx-Table_S1_1-Supplementary_Table_S1_1_Results_of_the_first_part_of_MR_estimates_for_the_association_between_inflammatory_cytokines_and_IDPs_of_QSM_and_T2_action_1; BRB3-14-e70181-s001.xlsx-Table_S1_2-Supplementary_Table_S1_2_Results_of_the_second_part_of_MR_estimates_for_the_association_between_inflammatory_cytokines_and_IDPs_of_QSM_and_T2_action_3; BRB3-14-e70181-s005.xlsx-Inflammatory_factor-Supplementary_Table_S2_Detailed_information_of_instrumental_variables_used_in_MR_analyses; BRB3-14-e70181-s004.xlsx-Inflammatory_factor-Supplementary_Table_S3_Sensitivity_analysis_of_instrumental_variables_used_in_MR_analyses; BRB3-14-e70181-s003.xlsx-Inflammatory_factor-Supplementary_Table_S4_GWAS_summary_data_of_inflammatory_cytokines_at_P-value_5_0_10-6

Paper: PMC11624122
